Source: Rummagene, which extracts columns of genes from supplementary tables. Genes are given as human symbols even where the study used another organism, and not in the table's order.

Genes (104): ABCB4, ACSS1, AGTPBP1, AGTR1, ALDH1A1, ATP8B1, AUNIP, BRPF3, C2CD2, C4orf33, C9orf72, CACNA1D, CACNG2, CCDC141, CD79A, CDRT4, CLRN1, CPB1, CPM, CYP19A1, CYP21A2, DCLK1, DDAH1, DOCK10, DOCK11, DSG2, ELMO1, ELOVL3, ENPP1, EPB41L1, FABP3, FBN2, FRK, GABRG1, GASK1B, GNRHR, GPAM, GPNMB, GPSM2, GSTA3, HCN1, HERPUD1, HSD17B7, IL23R, IQGAP2, KCNJ5, KCNN2, KHDRBS3, KIAA0040, KIF21A, L3MBTL3, LONRF2, LY6E, LYVE1, MAL2, MAPK4, MARCHF11, MBNL3, MC2R, MCF2, MCTP2, MID2, MITF, MTFR1, MYRIP, NFE2L3, NOSTRIN, NR4A3, NT5DC3, OGFRL1, PAIP2B, PAPSS2, PDK1, PGM5, PGR, PLA2G1B, PLPPR1, POLQ, PRR15, PTGS1, RASGRF1, RELN, RUMY4, RUNDC3B, SAMD3, SCG3, SEMA7A, SKA1, SLC16A7, SLC19A2, SMAGP, SMCO4, SMYD2, SPC25, ST3GAL5, ST8SIA5, STARD8, SV2B, TAS2R42, TMEM163, TMEM266, TNFAIP3, TTC39B, TTN
Column: Table_3.xlsx-Upregulated-Table_S3_Overlap_among_gene_sets_differentially_regulated_after_NR5A1_beta-catenin_knockdown_in_H295R_ACC_cells
Caption: Click here for additional data file

Genes (13): ATP2B3, BRINP2, CNR1, MERTK, MOXD1, PCSK6, PEG3, SEPTIN8, SLC30A10, TLE1, VCAM1, YTHDC1, ZIM2
Column: Table_3.xlsx-Upregulated-Unnamed_1
Caption: Click here for additional data file

Genes (19): CSN1S1, DNAH11, DUSP16, FBXW10, FHL2, FKBP4, GALC, H2BC11, IGDCC4, IGF2, KCNK3, MAPK1, NR5A1, RHOB, RORB, TFRC, TMEM200A, TNS3, ZBTB7C
Column: Table_3.xlsx-Upregulated-Unnamed_2
Caption: Click here for additional data file

Genes (39): ABLIM1, ABR, ADAMTSL1, ADGRG2, AFF3, AHSA1, ARG2, AXIN2, BCL2L15, BMP4, CTNNA2, CTNNB1, CXADR, DKK2, ERLIN1, FST, KCNJ8, LEF1, LRRC17, MMP2, MUCL1, MYH7B, NDNF, NKD1, NOTUM, NPY1R, PSMC3IP, PXYLP1, RAB38, RNF43, SAMD5, SERINC5, SLC6A6, SLC7A8, ST8SIA4, SV2C, SYTL2, TAFA4, VCAN
Column: Table_3.xlsx-Upregulated-Unnamed_3
Caption: Click here for additional data file

Genes (7): CYP17A1, GSTA1, LSP1, PDE2A, SIGLEC11, SORCS1, SULT2A1
Column: Table_3.xlsx-Upregulated-Unnamed_5
Caption: Click here for additional data file

Genes (68): ABCG2, ADAMTS9, ANGPTL1, BCAS4, BMF, BOC, CASZ1, CHRNA5, CHST11, CRYAB, CST1, CTH, DAPL1, DIPK2A, DLX3, EDNRA, ENC1, ENPP3, FAM171A2, FN1, FSTL1, GPR174, GPR83, GRAMD2B, HBEGF, HOMER2, HSPA12A, ID1, ID3, IGF1, IGFBP5, JAM2, KIF26B, KIT, LECT2, LIX1, LRRC17, MAN1A1, MMP2, MYOF, NOTUM, NPNT, NXPH3, OGN, PCOLCE2, PGM2L1, PHLDB2, PI15, PLAT, PROK1, RCAN2, RGCC, RGS5, S100A4, SELENBP1, SLC14A1, SLC1A5, SPARCL1, TFPI2, TGFB3, TGFBI, THBS1, TMEM255A, TMSB4X, TP53INP1, UNC5B, UTS2B, WIF1
Column: Table_3.xlsx-Downregulated-Unnamed_0
Caption: Click here for additional data file

Genes (48): AKAP12, AREG, ATP7A, ATP9A, BLID, BTBD8, CACHD1, CAMK2D, CCNG2, CDC14B, CEMIP2, DKK1, DKK4, DOCK9, DOK5, ESRRG, ETNPPL, GBP3, GRM8, HABP4, HCN1, IL1RAPL1, ITGA6, KRT23, LGALS13, LIMCH1, MAP1B, MGLL, MYB, NPR3, NTM, PALM2AKAP2, PDZRN4, POLR3G, PRKAA2, PTHLH, PTPRZ1, ROBO1, SACS, SAMD3, SATB2, SEMA6D, SERPINI1, SIK2, SLC4A7, SLC7A11, TNFRSF19, TNFSF4
Column: Table_3.xlsx-Downregulated-Unnamed_1
Caption: Click here for additional data file

Genes (29): ADGRG2, ANKFN1, APCDD1, ATP1B3, CCDC74B, CCND2, CXADR, DKK2, ELL2, EMB, FGF13, FKBP5, GLCE, GNG2, GPR37, KCNJ8, LRRC49, MYO6, NELL2, NEO1, NKD1, PARP8, PCDH18, PIP4K2A, SLC17A5, SLC7A8, ST8SIA4, VASH2, VCAN
Column: Table_3.xlsx-Downregulated-Unnamed_2
Caption: Click here for additional data file

Genes (25): ARAP2, C7, CCDC68, CHRNA6, CLUL1, COBLL1, CYP1B1, EPHB1, F2R, FBN1, GATM, GDA, GNA14, ITGB8, LRRC8B, MGP, MLIP, MRAP2, MYRIP, NR1H4, PDGFRA, PIP5K1B, RERG, TEK, TSPAN8
Column: Table_3.xlsx-Downregulated-Unnamed_3
Caption: Click here for additional data file

Paper: PMC10753177
